Paper: PMC7485987
Source: Rummagene, which extracts columns of genes from supplementary tables. Genes are given as human symbols even where the study used another organism, and not in the table's order.

Column: v1.xml-Table_1-ADAM_ADAMTS
Genes (10): ADAM9, ADAM33, ADAM10, ADAM23, ADAM12, ADAM8, ADAM15, ADAM17, ADAM28, ADAMTS4
